Paper: PMC9950398
Gene lists read by software from the paper's tables and supplementary files (Rummagene). Names were converted to human gene symbols, whatever the organism studied; row order is not kept.

Column: fgene-14-1114174.nxml--Gene_symbole; fgene-14-1114174.nxml--Ensemeble_ID
Caption: the cross-tissue analysis, we found 34 genes that showed statistical significance, as detailed in **Table 1**  UTMOST cross tissue analysis resultENSG00000138792ENSG00000170185ENSG00000163792ENSG00000152785ENSG00000084734ENSG00000171303ENSG00000163793ENSG00000170180ENSG00000143970ENSG00000138795ENSG00000206869ENSG00000157851ENSG00000224331ENSG00000115290ENSG00000182263ENSG00000084733ENSG00000249604ENSG00000179010ENSG00000115163ENSG00000084693ENSG00000189184ENSG00000221843ENSG00000141639ENSG00000109686ENSG00000119777ENSG00000109736ENSG00000227115ENSG00000173567ENSG00000229122ENSG00000153253ENSG00000232021ENSG00000164023ENSG00000145425ENSG00000109452
Genes (28): ADGRF3, AGBL5, ASXL2, BMP3, CENPA, DNAJC5G, DPYSL5, ENPEP, FIGN, GCKR, GRB14, GYPA, INPP4B, KCNK3, LEF1, MAPK4, MRFAP1, PCDH18, RAB10, RPS3A, SCN3A, SGMS2, SH3D19, SLC75A1, SPATA31H1, TCF23, TMEM214, USP38

Column: Table1.XLSX-Table_S5-Supplementary_Table_S5_MAGMA_gene-based_test_identified_346_significant_genes
Caption: Click here for additional data file
Genes (323): ABCC10, ABHD17C, ACADVL, ACP2, ADCY9, AGBL2, AGER, AGPAT1, AGT, AIF1, AP5B1, APOA1, APOA5, APOC3, AQP5, ARF1, ARHGAP42, ARHGEF18, ARID1A, ARL14EP, AS3MT, ASXL3, ATF6B, ATG7, ATP2B1, ATP5MC1, ATXN2, BAG4, BAG6, BCAS3, BCKDK, BLTP3A, BORCS7, BRAP, C1GALT1, C1orf167, CABCOCO1, CACNA1D, CACNB2, CAPZA1, CAPZA2, CARMIL1, CASZ1, CCHCR1, CDC16, CDC25A, CDC27, CDHR4, CDSN, CEBPZ, CEBPZOS, CEP68, CERS5, CFAP184, CFDP1, CHD6, CHP1, CLCN6, CLDN7, CLN8, CMIP, CNNM2, COBLL1, COX14, COX5A, CPA4, CPLX3, CREB3L1, CRIP3, CSK, CTDNEP1, CTSZ, CUX2, CWF19L2, CYP11B1, CYP11B2, CYP17A1, CYP1A2, CYP21A2, DCUN1D4, DDAH2, DDB2, DDHD2, DDX39B, DHPS, DIP2B, DLG4, DPYSL5, DVL2, EBF1, ECE2, EDNRA, EHMT2, ELP5, ENPEP, EPOR, EVX1, FAM114A1, FAM219B, FBN2, FES, FGD5, FGF5, FOXC1, FTO, FURIN, FUT2, FXR2, GALNTL6, GIP, GML, GNAS, GOSR2, GPATCH3, GPD1, GPN2, GPSM3, GUCY1A1, GUCY1B1, GUK1, H2AC6, H2BC4, HAUS8, HCK, HEATR5B, HFE, HGFAC, HLA-DQB1, HMGA1, HOXA10, HOXA13, HOXC4, HOXC5, HOXC6, HRH1, HSD17B12, HSF2BP, HTR4, HYI, IBA57, ILRUN, INSR, IP6K1, ITPR1, JPH2, KAT2B, KAT5, KAT8, KCNH2, KCNK3, KDF1, KDM2B, KDM4B, KDM6B, KIAA0040, KIAA0753, KLF16, KLHL21, KYAT3, LAMB2, LEF1, LMAN1L, LRRC10B, LRRC66, LSM1, LSP1, LY6G5B, MADD, MAMSTR, MAP4, MAPK4, MAPKAP1, MARK3, MCCD1, MCRS1, MDK, MECOM, MICB, MKLN1, MLF1, MLLT10, MOV10, MPDU1, MPI, MPPED2, MRAS, MST1, MTHFR, MYBPC3, MYL4, MYO9B, NAA38, NCALD, NDUFAF6, NDUFAF7, NEK10, NGF, NME6, NOC3L, NOS3, NOTCH4, NPPA, NPR3, NR1H3, NT5C2, NUDC, NUP160, OBSCN, OR4B1, OR5B2, OSER1, OVOL1, P4HA2, PCNX3, PDE10A, PDILT, PHB1, PHETA1, PHF13, PHF23, PIGV, PKHD1, PLAGL2, PLCB1, PLCE1, PLEKHA7, PLEKHG1, PLPP3, PLPP5, POFUT1, POU5F1, PPT2, PRDM16, PRDM6, PRELID1, PRRC2A, PRRT1, PSMC3, PSORS1C1, PTPRJ, PURG, QPCT, RAPSN, RASIP1, RELA, RERE, REXO1, RFT1, RGL3, RHOC, RNASEH2C, RNF123, RPH3A, RPL6, RRP1B, RSRC1, SBF2, SCAMP2, SGCB, SH2B3, SHBG, SIPA1, SKIC2, SLC17A3, SLC22A4, SLC22A5, SLC22A7, SLC27A6, SLC2A4, SLC39A13, SLC44A4, SLC4A10, SLC4A7, SLC7A1, SLC8A1, SNRPC, SOX6, SPI1, SPINK8, SPIRE2, SPRYD3, SSPN, ST7L, SVEP1, SZT2, TBC1D14, TBX2, TCEA2, TCF19, TMEM170A, TNFSF12, TNFSF12-TNFSF13, TNNT3, TNS2, TNXB, TRAIP, TRIM64C, TSKU, TTLL6, UBE2E3, UBE2Z, ULK3, UMOD, USP36, USP38, UTP25, VKORC1, VPS9D1, WHR1, WNT2B, WNT3A, WNT9A, ZCCHC7, ZDHHC18, ZFP36L1, ZFP91, ZNF318, ZNF527, ZNF589, ZNF652, ZNF831, ZPR1, ZZEF1

Column: Table1.XLSX-Table_S5-Unnamed_9
Caption: Click here for additional data file
Genes (324): ABCC10, ABHD17C, ACADVL, ACP2, ADCY9, AGBL2, AGER, AGPAT1, AGT, AIF1, AP5B1, APOA1, APOA5, APOC3, AQP5, ARF1, ARHGAP42, ARHGEF18, ARID1A, ARL14EP, AS3MT, ASXL3, ATF6B, ATG7, ATP2B1, ATP5MC1, ATXN2, BAG4, BAG6, BCAS3, BCKDK, BLTP3A, BORCS7, BRAP, C1GALT1, C1orf167, CABCOCO1, CACNA1D, CACNB2, CAPZA1, CAPZA2, CARMIL1, CASZ1, CCHCR1, CDC16, CDC25A, CDC27, CDHR4, CDSN, CEBPZ, CEBPZOS, CEP68, CERS5, CFAP184, CFDP1, CHD6, CHP1, CLCN6, CLDN7, CLN8, CMIP, CNNM2, COBLL1, COX14, COX5A, CPA4, CPLX3, CREB3L1, CRIP3, CSK, CTDNEP1, CTSZ, CUX2, CWF19L2, CYP11B1, CYP11B2, CYP17A1, CYP1A2, CYP21A2, DCUN1D4, DDAH2, DDB2, DDHD2, DDX39B, DHPS, DIP2B, DLG4, DPYSL5, DVL2, EBF1, ECE2, EDNRA, EHMT2, ELP5, ENPEP, EPOR, EVX1, FAM114A1, FAM219B, FBN2, FES, FGD5, FGF5, FOXC1, FTO, FURIN, FUT2, FXR2, GALNTL6, GIP, GML, GNAS, GOSR2, GPATCH3, GPD1, GPN2, GPSM3, GTF2I, GUCY1A1, GUCY1B1, GUK1, H2AC6, HAUS8, HCK, HEATR5B, HFE, HGFAC, HLA-DQB1, HMGA1, HOXA10, HOXA13, HOXC4, HOXC5, HOXC6, HRH1, HSD17B12, HSF2BP, HTR4, HYI, IBA57, ILRUN, INSR, IP6K1, ITPR1, JPH2, KAT2B, KAT5, KAT8, KCNH2, KCNK3, KDF1, KDM2B, KDM4B, KDM6B, KIAA0040, KIAA0753, KLF16, KLHL21, KYAT3, LAMB2, LEF1, LMAN1L, LRRC10B, LRRC66, LSM1, LSP1, LY6G5B, MADD, MAMSTR, MAP4, MAPK4, MAPKAP1, MARK3, MCCD1, MCRS1, MDK, MECOM, MICB, MKLN1, MLF1, MLLT10, MOV10, MPDU1, MPI, MPPED2, MRAS, MST1, MTHFR, MYBPC3, MYL4, MYO9B, NAA38, NCALD, NDUFAF6, NDUFAF7, NEK10, NGF, NME6, NOC3L, NOS3, NOTCH4, NPPA, NPR3, NR1H3, NT5C2, NUDC, NUP160, OBSCN, OR4B1, OR5B2, OSER1, OVOL1, P4HA2, PCNX3, PDE10A, PDILT, PHB1, PHETA1, PHF13, PHF23, PIGV, PKHD1, PLAGL2, PLCB1, PLCE1, PLEKHA7, PLEKHG1, PLPP3, PLPP5, POFUT1, POM121C, POU5F1, PPT2, PRDM16, PRDM6, PRELID1, PRRC2A, PRRT1, PSMC3, PSORS1C1, PTPRJ, PURG, QPCT, RAPSN, RASIP1, RELA, RERE, REXO1, RFT1, RGL3, RHOC, RNASEH2C, RNF123, RPH3A, RPL6, RRP1B, RSRC1, SBF2, SCAMP2, SGCB, SH2B3, SHBG, SIPA1, SKIC2, SLC17A3, SLC22A4, SLC22A5, SLC22A7, SLC27A6, SLC2A4, SLC39A13, SLC44A4, SLC4A10, SLC4A7, SLC7A1, SLC8A1, SNRPC, SOX6, SPI1, SPINK8, SPIRE2, SPRYD3, SSPN, ST7L, SVEP1, SZT2, TBC1D14, TBX2, TCEA2, TCF19, TMEM170A, TNFSF12, TNFSF12-TNFSF13, TNNT3, TNS2, TNXB, TRAIP, TRIM64C, TSKU, TTLL6, UBE2E3, UBE2Z, ULK3, UMOD, USP36, USP38, UTP25, VKORC1, VPS9D1, WHR1, WNT2B, WNT3A, WNT9A, ZCCHC7, ZDHHC18, ZFP36L1, ZFP91, ZNF318, ZNF527, ZNF589, ZNF652, ZNF831, ZPR1, ZZEF1

Column: Table1.XLSX-Table_S7-Unnamed_1
Caption: Click here for additional data file
Genes (70): ABCG8, ADGRF3, ADRA2C, AGBL5, ANTXR1, AQP4, ASCC2, ASXL2, BMP3, CALCRL, CASP6, CENPA, CGREF1, CHAC2, CISD2, CKAP2L, COBLL1, DNAJC5G, DPYSL5, EMILIN1, ENPEP, ERLEC1, FBLN7, FIGN, FNDC4, FOSL2, GAREM2, GCA, GCKR, GFPT1, GPN1, GRB14, GUCY1B1, GYPA, INPP4B, ITGA4, KCNK3, LEF1, LRBA, MAP9, MAPK4, MLPH, MRFAP1, NFKB1, PCDH18, PDE1A, PGAP1, PLEKHH2, RAB10, REL, RPS3A, S100P, SANBR, SAP30, SCN3A, SEC24B, SGMS2, SH3D19, SLC1A4, SLC30A9, SLC39A8, SPATA31H1, TCF23, TLR6, TMEM214, UBE2D3, UBE2E3, USP38, WDR7, ZNF385B

Column: Table1.XLSX-Table_S8-Unnamed_2
Caption: Click here for additional data file
Genes (348): ABCC10, ABHD16A, ABHD17C, ABT1, ACAD10, ACADVL, ACE, ACER3, ACP2, ADRB1, AGBL2, AGER, AGPAT1, AGT, AGTRAP, AIF1, AKR1B10, AKR1B15, ALDH2, ANKFY1, APEH, APOA5, ARHGAP42, ARL14EP, ARNT2, AS3MT, ATF6B, ATP2B1, ATP6V1G2, ATP8B3, BAG4, BAG6, BCAR1, BLTP3A, BORCS7, BRAP, BRSK2, BTN3A3, BTNL2, C1GALT1, C1orf167, C2, C4B, C6orf15, CACNB2, CALHM2, CAMP, CAPZA1, CASTOR2, CCDC71L, CCHCR1, CCNE2, CDC16, CDC25A, CEBPZ, CEBPZOS, CELF1, CEMIP, CEP68, CERS5, CFAP119, CFB, CFDP1, CHMP1A, CIB4, CKB, CLCN6, CLDN7, CLK3, CMIP, CNNM2, COX5A, CPLANE2, CPLX3, CRIP3, CSK, CSNK2B, CTDNEP1, CUX2, CWF19L2, CYP11B1, CYP1A1, CYP1A2, CYP21A2, DCAF7, DCLRE1A, DCP1A, DDAH2, DDHD2, DDX39B, DDX41, DGKZ, DLG4, DPH1, DPP9, DVL2, DXO, EBF1, EDC3, EDNRA, EGFL8, EHMT2, EIF2AK4, ELP5, ENPEP, EOMES, EPHA2, ESYT3, FAIM, FAM180B, FAM219B, FAM89B, FBN2, FES, FGD5, FGF5, FIBP, FIGN, FNBP4, FURIN, FUT2, GJC2, GNGT2, GOSR2, GPANK1, GPD1, GTF2I, GTF2IRD2, GTF2IRD2B, GUCY1A1, GUCY1B1, GUK1, H2AC6, H2BC9, H4C8, HAUS8, HFE, HIBADH, HLA-B, HLA-C, HLA-DQA2, HLA-DRB1, HOXB7, HOXC4, HOXC6, HOXC8, HRCT1, HRH1, HSD17B12, HSF2BP, HSPA1B, HSPA1L, IBA57, ID1, IFT80, IGF2, IL13, ILRUN, INS, INSR, JPH2, KAT2B, KCNH2, KCNK3, KDF1, KIAA2013, KLF14, KLF16, KLHDC10, KLHL21, KYAT3, LARP4, LEF1, LMAN1L, LMAN2, LOC124900467, LRP4, LRRC10B, LSP1, LST1, LTA, LY6G5B, LY6G6C, LYLDT1, MADD, MAMSTR, MAP3K11, MAP4, MAPK4, MAST2, MFN2, MOB2, MOV10, MPI, MPIG6B, MRAS, MSH5, MSL2, MTHFR, MUS81, MYLK2, MYNN, MYO9B, NCF1, NDUFAF1, NDUFS3, NEK10, NELFCD, NEU1, NEURL1, NME6, NME9, NOC3L, NOTCH4, NPEPPS, NPIPB2, NPPA, NPPB, NPR3, NR1H3, NSF, NT5C2, NTN5, NUP160, OBSCN, OIP5, OVOL1, PAFAH1B2, PBX2, PCCB, PCNX3, PDE1A, PDLIM4, PDXK, PHACTR3, PHETA1, PIGV, PIK3CB, PKN2, PLCE1, PLXNB1, POM121C, PPCDC, PPT2, PRDM8, PRELID1, PRKAR2B, PRKCE, PRKD3, PRMT2IP, PRR33, PRRC2A, PRRT1, PTPN11, PTPRJ, QPCT, RAD54B, RAPSN, RASIP1, RBMXL1, RCC1L, RELA, RERE, RHOC, RNF187, RNF34, RNF5, RPP25, RPRML, RPS6KA1, RRP1, RRP1B, RSPO3, RSRC1, RXFP2, SCAMP2, SCAP, SENP1, SENP3, SEPTIN9, SFMBT1, SH2B3, SIDT2, SIK1, SIPA1, SLC17A1, SLC17A3, SLC22A4, SLC22A5, SLC2A4, SLC39A13, SLC44A4, SLC4A7, SLC7A1, SLURP2, SMARCC1, SMARCD1, SMC4, SNRPC, SOX6, SPATA2L, SPATA33, SPDYE12, SPDYE5, SPINK8, SWAP70, TBC1D12, TBX2, TCEA2, TCF21, TCF25, TENT5B, THOC5, TM9SF4, TMEM170A, TMEM256, TMEM87B, TNFRSF17, TNNI2, TNNT3, TNS2, TP53INP1, TRAF3IP3, TSKU, TSPAN32, TTLL6, TTYH3, UBE2D3, UBE2E3, UBE2Z, ULK3, USP36, USP38, VGLL4, VKORC1, WBP1L, WNT2B, WNT3, ZDHHC18, ZNF100, ZNF276, ZNF318, ZNF589, ZNF641, ZNF652, ZNF668, ZPR1, ZZEF1
